Paper: PMC7587452
Gene lists read by software from the paper's tables and supplementary files (Rummagene). Names were converted to human gene symbols, whatever the organism studied; row order is not kept.

Column: CTI2-9-e1185-s001.docx-0-Gene
Caption: in SF, but not in sera, of OA patients compared to non‐OA patients (Figure **1**)  Click here for additional data file
Genes (5): ACAN, ADAMTS5, COL2A1, MMP13, MMP3
